Paper: PMC8295283
Source: Rummagene, which extracts columns of genes from supplementary tables. Genes are given as human symbols even where the study used another organism, and not in the table's order.

Column: 41467_2021_24743_MOESM11_ESM.xlsx-SF2e-Sample
Genes (18): FAU, PSMD1, RPS13, RPS15, RPS16, RPS17, RPS18, RPS19, RPS20, RPS21, RPS23, RPS24, RPS25, RPS26, RPS27, RPS28, RPS29, RPS5
